Paper: PMC3852938
Gene lists read by software from the paper's tables and supplementary files (Rummagene). Names were converted to human gene symbols, whatever the organism studied; row order is not kept.

Column: 1471-2407-13-476-S1.docx-0-Gene
Caption: samples using TaqMan® primer sets for genes of interest, as detailed in Additional file **1**  Additional file 1: Table S1TaqMan primers used for gene expression studies  Click here for file
Genes (7): BCL2L1 TAP2 ABCC2 ABCC1 ABCC3 ABCB1 ABCB4
